Gene lists read by software from the paper's tables and supplementary files (Rummagene). Names were converted to human gene symbols, whatever the organism studied; row order is not kept.

Genes (281): MMP14, NSFL1C, BCAT1, TEX264, HSP90AA1, MYH11, HNRNPD, GET3, CYTH2, CORO1C, PABPC1, TOMM40, FADS2, TIMM44, TBL2, PLIN3, ENO1, TUBB2A, PDHA2, HSD17B4, NCEH1, RNH1, HSPA8, PTK7, NXN, CNP, PRKACA, HS2ST1, POLR1C, IMPDH2, GLT8D1, DLAT, CKB, RPS3, CTBP1, AHCY, COPS4, HSP90AB1, DBT, GIPC1, RPL3, BTK, PSMC3, PTPN1, PRPH, RPS2, MAT2A, TFRC, RTCA, NAMPT, TUBB, ILF2, MAPK1, SYNCRIP, SH3GLB1, DCAF7, IFNGR1, GDI1, PTPA, HSPA1L, GNAI3, ACTR2, FLOT2, RCN1, POFUT1, PSMD13, AGK, HNRNPC, EZR, PGK1, GNAI2, WDR77, PSMD11, AIFM2, RDH10, SHARPIN, HSPA2, MAP2K2, PGD, CLMP, GSN, SDF4, EEF1G, ACAA1, IDH1, HES1, ARMCX3, DNAJB6, CRTAP, FUS, EIF3G, VAT1, PAICS, PRKACB, GJA1, ALDOC, MRPL38, NUDT19, ATXN10, DES, UBLCP1, EPHA2, BZW1, TUBG1, PKM, DLST, PCBP1, MYH9, KIF14, CAPG, EIF3E, PSMC2, TUBA1A, GNAI1, FH, PIGK, ECI2, PON2, PSMD6, EIF4A3, TM9SF1, TMOD3, ASPM, FDFT1, THY1, ATP5F1B, DHCR7, ATP6V1C1, FEN1, KPNA2, CAVIN1, SBSN, ACTB, HNRNPR, PDHB, ATG3, OLA1, COL18A1, DRG1, DIPK2A, DMBT1, OAT, NT5E, GNA11, ACTR3, ANXA1, KYAT3, SUCLA2, RAE1, AAR2, TOPBP1, ACTR1A, CALU, PRMT1, TRMT10C, EBNA1BP2, HSPH1, BZW2, ZBTB35, STOML2, TUBB3, SERPINH1, ASB6, GAPDH, GPI, CIT, MRPL37, DNAJB5, ABHD5, EIF4A1, VIM, PBK, HSPB1, TIMM50, TUFM, BST1, SQSTM1, PAFAH1B1, DDX39B, AHSA1, RPSA, PSMC5, H2BC1, ACAT1, L3HYPDH, ACADM, SLC25A5, NANS, ACOT7, SLC25A24, PCBP2, IPO5, ADK, MRPS9, GOT2, INA, AP3M1, GNAQ, HNRNPAB, HNRNPK, GDI2, HNRNPH1, LRP10, GNA13, BPNT1, RPL4, BCKDHA, TWF2, MRI1, BPNT2, PRDX2, H4C1, UFD1, MACROH2A1, RBMX, CDSN, PSMA4, RFC2, UQCRC2, VN1R5, ARFIP1, DNAJA3, DNAJA1, DNAJB12, PSMC6, CSNK2A1, PDHX, H2AC1, MVD, UBA52, PSAT1, SMS, GFUS, CCN1, NUDC, TPD52L2, EEF1D, PSMD5, MRPS22, DFFA, CS, CYP20A1, RPL6, PURA, ACOT1, DNAJB11, ERLIN1, ALDOA, KPLCE, FLOT1, SERPINE2, PHLDA1, ALK, SH3GL1, SYT11, B3GAT3, ACOT9, GMPPA, ACTG1, MRPS27, ACTA2, ACLY, EEF1A1, TMEM43, TARDBP, CAT, COPS3, TRIP13, PDHA1, FASN, TUBB1, GNAS, ANXA2, LGALS8, LRPAP1, DDOST, HNRNPCL3, PGAM1, MARCKSL1, FAM50B, RPS4X
Column: 40170_2018_193_MOESM6_ESM.xlsx-40_kD-Gene_Symbol
Caption: inhibited colony formation and cell proliferation in MCF7 cells (Fig. 2a, b, Additional file **6**)  Mass spectrometry results of proteins coimmunoprecipitated with TPD54 in MCF7 cells. (XLSX 51 kb)

Genes (208): H2AC1, MAPRE1, HSPA1L, ANXA5, SLC25A6, NXN, MRPS28, MYH9, YWHAE, SPRR3, PRKRA, PCNA, HSD17B4, ELAVL1, UBA52, TPM3, S100A14, LRRC59, DNAJC9, ATP6V1E1, CAPZB, TOMM34, CTNND1, CYRIB, STON2, TXNL1, BST2, H4C1, MRPL15, PITPNB, RPSA, PDHB, RPL7A, TST, PSMA4, SFXN1, CAT, SERPINH1, NEK6, ACOT8, RPLP0, ARPC1B, RPL7, PDHA2, H1-5, TUBB1, ECH1, P4HA2, MRPL4, CRNN, EMD, RPS3, CDK1, SRSF1, LRRC15, PSMA1, RAB1A, FRG1, PPP6C, OSMR, MRPL1, PHB2, KIF22, CDK2, ANXA2, VIM, SLC7A5, ENO1, H1-2, CDSN, TUBA1A, H1-1, GNB1, PKM, CHMP5, MAP1A, SKIC8, RPS14, LDHB, PDHX, HSPA2, HAX1, ATP6V1D, ZG16B, ANO6, PRDX2, EEF1B2, HSPA8, H2BC3, HADH, LRP5, RPS2, CASP4, MRPS18B, GPC6, GOLPH3L, TYMS, EIF4A1, TPM2, MLEC, CBR1, ACTB, TUBB, GAPDH, PTK7, CCT4, SRM, DLST, DSG4, SLC25A22, RPL8, TPD52, PPP2CA, YWHAB, HNRNPA2B1, ACTA2, MYH11, DERA, SLC25A5, LTF, CHD3, RPS6, STOM, EEF1A1, ARPC2, RACK1, H2AC7, GRHPR, UBAC2, GET4, MYL6B, MDH2, TMX1, VDAC2, SCAMP3, ARCN1, AIP, PDHA1, HACD3, LYZ, TRIM21, SPG21, PCBP2, HSP90AA1, SNRPA, DLAT, SNRPB2, VAPA, SDCBP, SLC25A3, RPS9, YWHAZ, H2BC1, PGAM5, ANXA1, LDHA, TPD52L2, HSPB1, MPG, DMBT1, VDAC1, H3-4, RDH11, NQO1, WDR82, THY1, COPE, MDH1, TUBB2A, RAB32, NAPA, SUMF2, ING2, SLC35A2, PSMD14, RPS8, ATP5F1C, RPS3A, HNRNPA1L2, TBCB, OTUB1, FLNA, TPM1, ISOC1, SCD, TPD52L1, MTCH2, RPL14, TUSC3, TUBB4A, RPS4X, SRSF2, ACTN4, STUB1, PRSS3, NT5E, VCP, DECR1, PPA1, ETFA, PGAM1, CSTB, PSMC6, CLIC1, EEF1D, GRB2, CAPZA1, B3GALT6
Column: 40170_2018_193_MOESM6_ESM.xlsx-30_kD-Gene_Symbol
Caption: inhibited colony formation and cell proliferation in MCF7 cells (Fig. 2a, b, Additional file **6**)  Mass spectrometry results of proteins coimmunoprecipitated with TPD54 in MCF7 cells. (XLSX 51 kb)

Genes (185): NDUFA10, NOP2, TXN, HSPA1L, SF3B3, VCL, CAT, LYZ, UBA52, EPHA2, SMC2, GANAB, RAB3GAP1, TUBA1A, ITGB1, NUCLEOLIN, SMARCA5, DLAT, DIAPH3, FAM120A, ZNF260, CLTC, DHX9, FMNL2, CAND1, VIM, IPO5, LRPPRC, MPRIP, PIP, GTPBP8, TJP2, IPO4, MTHFD1, POLRMT, TNPO1, ARHGEF2, TBCD, SND1, HSPA8, IPO7, DYNC1H1, HSP90AB1, AARS1, HNRNPU, GTF2I, MVP, PRDX2, ICA1, KIF5A, PRSS3, GAPDH, CNTN1, C4A, ARID5A, HSP90AA1, SUPT16H, PRDX1, ANKFY1, TUBB, RBM25, DDB1, GART, LARS1, KIF5B, SPECC1, ESYT1, EEF1A1, DLST, OGA, HSPB1, HSPA2, TBC1D10C, NCCRP1, HRG, JAK1, ATP1A1, EPRS1, DES, DIS3, BLMH, UBA1, EFTUD2, MYH9, COPB1, HSPA5, SPINK5, COPA, NUP155, ASPH, PDCD6IP, RPL14, SEC24C, NOL6, ACTN1, NBR1, DBN1, TPD52L2, KIF23, NCKAP1, FAM120C, CCAR2, HNRNPUL2, IPO9, SF3B2, SART3, PPFIBP1, ANXA1, H4C1, NRP1, UPF1, PPIP5K2, ANXA2, MYO1B, H2BC3, ACTB, ACTA2, PLEC, FLNA, KCNQ1, GAPDHS, ATP2A2, HSPH1, CDCP1, PSMA4, MYO6, TUBB2A, H2BC1, TUBB3, KPLCE, MYO1E, MYH10, GOLIM4, ACLY, MYH11, BKGD, GPI, NCAPG, VARS1, TFRC, LMNA, EIF4A1, OGDH, CFL1, FASN, CDSN, PAMR1, FABP5, SQSTM1, PKM, DSG2, POF1B, IARS1, RABGAP1, CSE1L, H2AC1, SF3A1, GGCT, MYO1A, ATP2B1, COL12A1, EIF3J, RABL6, USP10, EIF3B, RAI14, PDHA1, PPP1R12A, DHX30, EGFR, ANPEP, MYO1C, DDX42, PARP1, SBSN, FARP1, RBM12B, HSPA4, SEC31A, ECM1, ENO1, CYFIP1, PTK2, HYOU1, COPB2
Column: 40170_2018_193_MOESM6_ESM.xlsx-150_kD-Gene_Symbol
Caption: inhibited colony formation and cell proliferation in MCF7 cells (Fig. 2a, b, Additional file **6**)  Mass spectrometry results of proteins coimmunoprecipitated with TPD54 in MCF7 cells. (XLSX 51 kb)

Genes (50): MYO5A, MYOF, FTL, PRRC2A, SNRNP200, AZGP1, FASN, SPTBN1, SIPA1L3, CIT, PRSS1, ACTA2, TXN, ANXA2, EEF1A1, LAMB1, LAMC1, DLAT, MYH11, PIP, APOB, TJP1, MYO18A, CKAP5, PLEC, IQGAP1, FLNA, ACTB, SVIL, MYH10, GBF1, CHD3, HSP90AB1, PRSS3, SQSTM1, IPO5, DOCK7, CDSN, TUBA1A, HSP90AA1, GAPDH, GGCT, LYZ, TLN1, DNAJC13, EIF4G1, FLNB, UBA52, SYCP1, MYH9
Column: 40170_2018_193_MOESM6_ESM.xlsx-250_kD-Gene_Symbol
Caption: inhibited colony formation and cell proliferation in MCF7 cells (Fig. 2a, b, Additional file **6**)  Mass spectrometry results of proteins coimmunoprecipitated with TPD54 in MCF7 cells. (XLSX 51 kb)

Paper: PMC6345044
